Paper: PMC7131952
Gene lists read by software from the paper's tables and supplementary files (Rummagene). Names were converted to human gene symbols, whatever the organism studied; row order is not kept.

Column: JCMM-24-3407.nxml--Gene
Caption: their receptors mRNA, univariate Cox regression was performed, and survival curves were plotted (Table **3**)  Univariate COX risk regression analysisCCR6CCR7CCR8CCR9CX3CL1CX3CR1CXCL1CXCL10CXCL11CXCL12CXCL13CXCL14CXCL16CXCL17CXCL2CXCL3CXCL5CXCL6CXCL9CXCR1CXCR2CXCR3CXCR4CXCR5CXCR6CXCR7XCL1XCL2XCR1
Genes (29): CCR10 CCL3 CCL18 CCL25 CCL26 CCR3 CCL5 CCL11 CCL22 CCL21 CCL28 CCL13 CCL2 CCR4 CCR1 CCR5 CCL23 CCL24 CCL14 CCR2 CCL8 CCL19 CCL4 CCL15 CCL17 CCL7 CCL20 CCL1 CCL16

Column: JCMM-24-3407.nxml--Gene_1
Genes (29): CXCL12 CXCL3 XCR1 CCR6 CCR7 CXCL6 CXCL16 CXCL5 CXCR1 CXCR2 CX3CL1 XCL1 CXCL17 CXCL2 CX3CR1 CCR9 CXCR6 CXCL14 CXCL10 CXCL11 CXCR4 CXCL1 ACKR3 CXCR5 CXCL9 CXCL13 CCR8 CXCR3 XCL2

Column: JCMM-24-3407-s002.xlsx-Table_s1-Table_s1_Spearman_correlations_of_chemokines_and_their_receptors_r_value; JCMM-24-3407-s002.xlsx-Table_s2-Table_s2_Spearman_correlations_of_chemokines_and_their_receptors_p_value
Caption: a better prognosis. As there was a significant correlation between these 32 genes (Tables **S1‐S3**)  Click here for additional data file
Genes (59): CCL25 CCL21 CXCL12 CCR6 CCL16 CCR9 CCR5 CCR3 CCR7 CCL19 CX3CR1 CCL22 XCL1 CXCL11 CCL13 CCR8 CCL11 CCL27 CCL20 CCR10 CCL14 CCR1 CCL17 CXCR6 CXCR3 CXCL17 CCL15 CXCL5 CCL26 CXCL14 CXCL6 CXCL13 CCL24 CX3CL1 CXCL2 CCL23 XCR1 CXCL3 CCR4 CCL4 CXCR2 CCL7 CXCL10 CCL18 XCL2 CXCL16 CXCR1 CCL2 CXCL8 CCL28 CCR2 CCL5 CCL1 CCL8 CXCL1 CCL3 CXCL9 CXCR4 CXCR5

Column: JCMM-24-3407-s002.xlsx-Table_s3-Table_s3_Relationship_between_chemokines_and_their_receptors_and_tumor_immune_infiltrating_cells
Caption: a better prognosis. As there was a significant correlation between these 32 genes (Tables **S1‐S3**)  Click here for additional data file
Genes (59): CXCL2 CXCL16 CCL24 CCL11 CCL14 CXCL10 CCR1 CXCL13 XCL1 CXCR5 CCR2 CCL17 XCR1 CCR4 CCR7 CXCL6 CCL2 CCR9 CXCR2 CXCL17 CCR8 CXCL12 CXCL11 CXCR1 CXCL5 CXCL1 CCL13 CCL15 CCL16 CXCL9 CCL23 CX3CR1 CCL1 CCL5 XCL2 CCL20 CCL21 CCL25 CXCL3 CCL18 CCL28 CCL27 CXCR6 CCR10 CCL4 CXCR3 CCR3 CCR6 CCR5 CCL22 ACKR3 CCL8 CX3CL1 CCL26 CCL19 CCL7 CCL3 CXCR4 CXCL14
